Source: Rummagene, which extracts columns of genes from supplementary tables. Genes are given as human symbols even where the study used another organism, and not in the table's order.

Genes (821): RHOV, FRMD3, CDC20, EDN3, ID1, HEXIM2, NCAPH, RANBP9, RAB11FIP1, DFFB, DNAJC19, TOMM40, SLC19A2, RCL1, CNTROB, RNF139, GAS6, B4GALT7, EREG, TK1, BCAS1, MORC3, SLC17A5, MAL2, TCF3, GABPB1, PCGF5, CD8A, UBR2, GPR171, SECISBP2L, PBK, PLK1, TBC1D30, RXFP4, NOL8, THEM4, HPGDS, CST7, LZTS2, SCMH1, RRS1, CEP128, RP9, RNF19A, PPP3CA, LRRC39, ERCC6, POP1, GPD2, EPHB4, MBD5, CCL28, KIFC1, MED13, MRPL4, FAM110A, MRPS27, GTSE1, UHMK1, DPH1, ZMYM4, HGH1, FRMD4B, SOWAHC, EIF5B, NRGN, IQGAP3, CASP2, UTS2, MCM7, FER1L6, SLC31A1, SAMD1, CEPT1, NOP56, PRSS22, LIPG, SNRPC, COG5, PYCARD, MBD3, CXADR, TLE4, SLC49A4, PDCD11, SUSD6, APRT, DSEL, C1orf116, ATP6V1G1, RYBP, CPE, TMEM97, KBTBD2, FAM25G, LRFN4, TRIB1, ALDH1B1, PARP16, USP6NL, TAX1BP1, HMGN5, ABLIM1, MAP2K6, PIMREG, SLC35F1, ZNF654, SLC25A19, ZNF785, TRAFD1, NOTCH1, COQ3, IFT38, NHP2, JUN, CDK1, ATAT1, SIGLEC16, SMPD3, LRRC45, SOCS4, SPMIP1, RAD54L, QTRT1, PIGG, GALK1, MYO5B, LNPK, TBC1D9, IMP3, HERC3, TELO2, ADGRG2, CDCP1, AREG, TENT5A, CPNE8, QDPR, POMGNT1, NR2C1, METAP2, PEX3, SLC5A1, WDR74, HNRNPA1, DCLRE1A, VANGL1, EID3, GALNT10, AURKB, PPIH, TESMIN, NR3C2, SPG11, TOPORS, TMEM186, TRIT1, ERCC2, EVPL, TRMT112, MTG2, RETREG1, CENPO, SNRPF, TNFSF10, DKK4, ABCB7, POGK, BIRC5, GPR158, PDE4D, HNRNPD, DEGS2, MANBAL, VNN1, RNF152, IGF2R, PKD1L1, HIRA, TNFSF15, P4HA2, LAMTOR3, LAYN, IL13RA1, MCL1, ACVRL1, NKRF, KIAA0319L, TAF6L, ZNF800, ABCG1, FAM174C, POLRMT, NINJ1, UBE2C, HILPDA, DCAKD, UBL3, EML3, KIF18B, CCNB2, ZNF420, ANP32B, TMEM181, NOP16, LITAF, B4GALT4, APEX1, UAP1L1, ANTXR2, TEAD1, ARL5B, SIK2, SLC2A13, IQGAP1, IL6ST, CTSO, SERINC3, SLC39A14, ASPSCR1, GPR107, MALL, SPC24, TTC7A, PKMYT1, POP5, ZSCAN12, B3GNT5, SERTAD1, LGR6, PUS1, SKA3, NCK1, ATAD2B, ZNHIT2, MUC13, HLA-F, PPM1L, TIPARP, VRK1, ENTPD8, CD164, RIMBP2, HAUS5, USP18, MXD1, TANK, EXTL2, PPP4R2, VOPP1, TRHDE, BIN1, ARHGEF9, HDHD5, PEMT, SMG7, ANAPC15, GBP2, PAQR3, BMP2, DLGAP5, LCN2, GAL3ST4, HROB, STK24, NEIL3, SUCLA2, FOXJ3, RHOB, TIPIN, PROCR, ILF3, MRPL37, MEF2D, FAU, EHF, ZC3HAV1, HMBS, E2F7, FBXL3, BCL10, EPHB2, PLEKHA4, METTL26, L3MBTL2, USP10, DDN, IRF6, HUS1B, AP1G1, HELLS, CDC42EP3, ARHGAP11A, HHLA2, SYTL5, CENPV, MRPL12, ACBD6, MTA2, UAP1, MTSS1, ATP8A1, CFAP53, RAD50, B3GNT2, TRIM25, AREL1, HLA-B, MACROH2A2, PTRH2, EXOSC3, MTF1, C1orf35, ORC6, HPF1, RTKN, CSDE1, CLDN15, ULK2, PPP1R14B, FBL, EEFSEC, XYLT1, SLCO2A1, ZBTB34, ZC2HC1C, DRAM2, CCR5, HIVEP3, PRRG4, H2BC5, LURAP1L, TMEM201, DTX3L, GAB1, NDUFAF3, SOCS6, ZC3H12C, ZGRF1, PTTG1IP, NUMBL, EGFR, PRPF31, SSRP1, FAAP20, MRFAP1L2, HSPE1, UTP14A, TICRR, TIMM21, IVD, MEP1A, TSPAN31, SRSF7, GABARAPL1, MRTO4, SLC38A2, BCL2L12, NIFK, GTF2B, UBE2D1, CCNH, NOB1, MGARP, PCLAF, RUMY1, STX7, SDC4, TP53I11, SOS1, BACH1, KIF14, FNTB, BLCAP, COBL, DLX6, HOXB9, CDC50A, CLRN3, TMA16, GOLGA6L9, DAZAP1, NEK7, HBEGF, TRIL, PAIP2B, ACVR2A, BTNL3, ZNF793, MFSD6L, EEF1D, KIF20A, LRRC8A, ATAD1, NHLRC3, CTBP1, ZFAND2A, NPC2, NTPCR, PA2G4, CLDN4, MYORG, SPATS2L, NT5DC2, POC1A, UBE2G2, MTHFD2L, FAM222A, YIPF6, MRPL11, PDCD2L, MTERF3, TFAP4, THBS1, PLEKHF2, TRIP13, ZBTB5, LMOD2, XRCC3, REX1BD, MPPE1, SCNN1A, TMEM106B, PTMS, MFSD1, DUT, MRM1, TAB3, PTGDR2, DCTD, TIMM44, CARS2, TAP1, RAB9A, SEL1L, TMEM37, SPRY2, ARIH1, KLHDC10, RCC1, ZNF544, USP38, KIR2DL1, SERPINA1, MAP3K2, ERLN, TACC3, GBF1, FITM2, SKIC8, MMACHC, ZNF665, PTTG1, MPHOSPH10, LAMC2, PHPT1, SOX18, ESYT2, NKG7, WDR24, LRRC31, PGAM5, CDT1, ZNF17, SSNA1, RIPK1, PTPRF, TLR3, LGR4, NAAA, TOP2A, MCM8, DTYMK, SEL1L3, CCL4, TPX2, NOL11, FOXM1, DHODH, ATL2, CHRNA1, GPIHBP1, ERRFI1, RNF43, BIRC3, CHTF18, EXOSC9, MPZ, PPP2R3A, PPP4R3B, MRPS2, B3GNT9, SLC25A25, FBP2, BTBD7, SNAPC4, ACBD7, KIAA1586, DHX34, FAH, GPATCH4, PNPO, OLFML1, S100B, DNTTIP1, PITX1, KCNK1, SETD6, NADK2, MAD2L1, IL3RA, EIF2S3, RFTN2, GRAMD1C, CCND2, FAM114A1, KLF6, MTHFR, RAPH1, RAB12, MRPS21, LMBRD1, ROPN1, HCCS, GPA33, CLUH, DNAJB4, LPIN2, RARG, TBXT, APAF1, ZNF775, SPTLC2, ADAMTS5, CDKN2C, WDR62, TIPE1, ENKUR, ACP6, SORT1, PELP1, CITED4, DLX3, CDK18, CHMP5, OR6J1, IL15, PTK7, SNRK, TOMM34, LEMD3, NDUFAF8, SSB, BOD1, MAPK6, ZNF534, ERAP1, NFE2L1, DENND1B, RPL7L1, SPSB1, ZNRF3, SLC37A1, FHIP1A, EXT2, TNFSF13, MYH7B, RCCD1, CDCA3, ZNF268, CENPF, NMRAL1, RALGPS1, GARIN2, MNAT1, ADIPOR1, TRNAU1AP, OR1C1, MRPL9, NACA, KIF4A, ETV6, TRIP11, MARCKSL1, NAA38, MRPL36, SNORC, NEDD9, METTL8, CTNNB1, GNAQ, CLIC5, PIK3CB, ASB7, EPHA1, PGAP4, CDK2, IYD, SIX5, EIF2A, ENPP1, PTPRN2, PCDH1, RIMOC1, CD320, NCBP2AS2, BBS5, NAA16, NMU, SCAMP2, ZSWIM6, CASP3, TARS2, STMN1, PAK1IP1, REPIN1, PRR7, BABAM1, OGFOD1, B3GALT6, NUB1, RAB15, LTV1, ZMYND19, CDR2L, CYB5R2, TNPO1, DPH7, RHOBTB3, ZNF43, MTPN, TMEM87B, DBNDD2, CRTC1, GCC1, MIGA1, DFFA, CTSS, PGAP2, PABPC4, SPAG5, CENPU, YDJC, NEDD4L, ARHGAP5, UBE2B, SLC19A1, CHD3, MRPL1, AADAT, UBR3, PAICS, FBXO33, RAB3GAP1, SKA1, GZMA, MKI67, SIAE, TEAD4, N4BP1, LTN1, CTAGE15, MRPS17, SLC44A4, WDR12, CERS2, RAP2B, H2AX, RPS15A, POLR2L, MRPL16, METTL24, SGO1, GTF2IRD1, ASAH1, TTK, PTPRJ, AMMECR1L, C2orf69, C1orf21, ESS2, RGS12, C6orf89, HMGA2, MID1, TCF19, UBE2T, HMGB2, MAN2A1, GTPBP4, CREBRF, SHROOM3, POGLUT3, FOS, XCL2, SAC3D1, GTF2H2C, APOL6, WEE2, SCARB2, MPV17L, USP12, TRAP1, ZNF629, ZNF296, METTL3, CLSPN, PIK3C3, FOSL2, PKDCC, GYG2, ELP6, PYROXD1, TRABD2A, UQCC6, PELI1, CKMT2, GDAP2, ATP9A, GPRASP2, ZNF48, HSDL1, TIGD7, SAPCD2, EIF3G, PRR11, ASPNAT, SMIM26, MYB, NUDT8, KATNA1, PPRC1, KIF2C, FURIN, TNKS2, OPTN, ARL4A, HTRA2, ZNF727, IPMK, SERINC1, CENPM, CCL20, MCM5, TRIM10, MISP3, HEY1, USP25, CCNB1, WAC, PSMG3, SLC25A15, ITFG1, HAUS1, DEPTOR, KRTAP5-1, ADISSP, LIPH, MARCHF3, SLC45A4, B2M, TRIM59, BTG1, ZFAND3, ALDH5A1, TROAP, ATF3, CNST, KLF4, CRB2, NOP14, MOB1B, TMEM236, RAD51C, CCNF, SURF6, TRMT61A, CENPE, NELL1, SUV39H1, DR1, TADA2A, RBP7, RECQL4, ANLN, CDH17, POLR3K, FAM50B, ACER2, CDCA5, ASXL2, FIP1L1, TRAM1, EIF2AK3, IER5L, NPC1, MERTK, FOSB, MICAL2, FGD6, HOXA2, KCNQ2, PIF1, DHX30, TAP2, HPSE, CXCL10, CRIPTO, SNRPA, NT5C3A, CDYL, ZG16, CABP2, WDR43, DUSP1, CKAP2L, VPS50, PUS7, EGR1, LHFPL2
Column: mmc1.xlsx-Supplementary_table_5-Unnamed_18

Genes (818): CDKN2C, STMN1, EDN3, MGARP, PCLAF, DNAJB4, EVPL, LMOD2, SSRP1, CENPM, KRTAP5-1, LIPG, AP1G1, MRPL11, PAQR3, MAN2A1, SLC19A1, DFFA, SPAG5, RAB12, NTPCR, GAL3ST4, SCAMP2, LAMTOR3, SNRPC, NHP2, SPC24, ERCC2, ERCC6, SLC35F1, OPTN, BIRC3, ULK2, FAM174C, MEP1A, C1orf21, TIPARP, DCTD, MFSD1, PITX1, ZNF17, DDN, HAUS1, ATAD1, CDCP1, NUDT8, EIF2AK3, RAB15, CTNNB1, TTK, GOLGA6L9, PRRG4, TSPAN31, LGR6, RIPK1, TRIP13, EXOSC9, MBD3, AURKB, CABP2, DTX3L, VOPP1, SAMD1, GZMA, NEK7, CDR2L, NR2C1, USP18, MYB, ADIPOR1, CRIPTO, PROCR, RPL7L1, ABCG1, LITAF, MKI67, DEPTOR, ZNF800, ATF3, KIFC1, MRPL36, EPHA1, RANBP9, PUS7, KIAA0319L, RP9, RAB11FIP1, UAP1, FBXL3, RIMBP2, SECISBP2L, MRPL12, CPNE8, HILPDA, FURIN, CASP3, ZNF420, UTS2, NCAPH, CDK2, PPM1L, NHLRC3, SEL1L, SLC44A4, SLCO2A1, TRAM1, TRHDE, GTF2IRD1, EML3, PNPO, RCL1, WDR74, ZNF785, TLR3, MTG2, SLC31A1, TRMT61A, TLE4, PIF1, UBE2D1, IER5L, TRIL, CASP2, CENPV, GARIN2, PARP16, LZTS2, FAM50B, STX7, TMEM106B, KLF6, OLFML1, CCR5, CKMT2, DTYMK, MTERF3, MALL, TICRR, TCF19, PEX3, GAB1, FAAP20, PELP1, TIMM21, TRIT1, MUC13, CCNB2, MRTO4, MCL1, ZNF793, ANAPC15, HBEGF, CXADR, NINJ1, PCGF5, CHTF18, SNRPF, SEL1L3, B3GNT2, RALGPS1, NEDD4L, RNF139, HGH1, PGAP2, REPIN1, LGR4, IL13RA1, MTPN, RIMOC1, FAH, MNAT1, NKRF, APOL6, DEGS2, MCM8, FOXJ3, YDJC, CHMP5, H2BC5, SHROOM3, TRNAU1AP, MRPL9, ZBTB34, STK24, HAUS5, MRPS2, IFT38, SLC25A19, PYCARD, PTPRF, HLA-F, CHD3, CLSPN, NOP14, SERPINA1, KIR2DL1, HSPE1, TP53I11, HROB, C6orf89, KIF18B, RAB9A, BTBD7, ERRFI1, RETREG1, QTRT1, MAD2L1, BABAM1, GPA33, RAB3GAP1, MRPL16, DSEL, SLC39A14, MTF1, UTP14A, NPC1, ASAH1, TMEM181, USP12, TNKS2, DUT, GBP2, BIN1, LRRC45, HPGDS, PIGG, SNAPC4, SKIC8, NEIL3, DKK4, ZSCAN12, TENT5A, E2F7, ZC2HC1C, BACH1, MICAL2, THEM4, SETD6, EPHB2, CNST, L3MBTL2, TROAP, SORT1, B3GNT9, PTTG1IP, NCK1, MTA2, RXFP4, DUSP1, KBTBD2, HELLS, MRM1, CHRNA1, TEAD1, XRCC3, CENPU, TARS2, ARHGEF9, METAP2, REX1BD, TPX2, GALK1, POP5, EPHB4, RARG, MRPS21, GRAMD1C, DBNDD2, CD164, MRPL1, PDCD2L, AADAT, LRRC31, CRTC1, USP38, LAMC2, ZMYM4, RAP2B, APEX1, ARHGAP11A, ATAT1, VRK1, MRPS27, MED13, FOXM1, OR1C1, GPR158, NPC2, TANK, SMG7, BCAS1, ZNF43, EXTL2, PABPC4, TIGD7, CENPF, SSNA1, APAF1, CDCA5, SPRY2, ACVR2A, SGO1, TAP2, HPF1, ACBD7, GPATCH4, HNRNPD, ZNF654, ATP8A1, TMEM201, SIX5, TRIB1, TRMT112, ZNF629, HCCS, HHLA2, GABPB1, COBL, UQCC6, BIRC5, PDCD11, MYH7B, FAM222A, ATP9A, HPSE, SLC37A1, VPS50, CTSS, POGK, ANTXR2, KCNQ2, KIF20A, LTV1, RFTN2, ZMYND19, DRAM2, DHODH, B3GNT5, ZG16, SLC25A15, C2orf69, P4HA2, EEFSEC, GALNT10, SOS1, DLGAP5, GABARAPL1, PCDH1, RAPH1, TMEM37, PGAM5, POGLUT3, DHX34, NT5DC2, WDR62, MAPK6, NACA, SPTLC2, SLC38A2, TAP1, BLCAP, MERTK, TAF6L, KLHDC10, NAA16, ALDH1B1, RHOBTB3, MOB1B, POC1A, NEDD9, AREG, GTPBP4, OGFOD1, RYBP, CLDN4, AMMECR1L, MYO5B, CCNB1, UBR3, TNPO1, DENND1B, PKD1L1, KIF14, RUMY1, CITED4, HEXIM2, SLC5A1, SMIM26, TRIM25, FAM25G, CENPE, TOPORS, CPE, ORC6, HERC3, SKA3, RAD51C, CSDE1, TOMM40, SERINC3, DCAKD, CCL20, GPD2, ALDH5A1, BCL10, QDPR, IQGAP3, POLRMT, RAD54L, UHMK1, LCN2, ATAD2B, HTRA2, IPMK, C1orf35, NOL8, ARHGAP5, PSMG3, FBXO33, GTF2B, TESMIN, NDUFAF3, ASXL2, CNTROB, SYTL5, CCNF, ESYT2, BTG1, PAIP2B, SMPD3, TRIM59, ZFAND2A, ARHGAP11B, OR6J1, GBF1, GNAQ, PELI1, NUB1, RNF19A, KIF4A, DNAJC19, LRRC8A, TBXT, DFFB, MTSS1, IL3RA, EXOSC3, TFAP4, DNTTIP1, CD8A, CLDN15, ABCB7, METTL3, SNRPA, SKA1, LRFN4, RPS15A, ZC3H12C, PRPF31, MRPL37, WDR12, METTL24, SOCS6, TRIP11, SUV39H1, USP6NL, ZNF544, PRSS22, HIVEP3, TBC1D9, MAP3K2, TMEM236, DPH1, ZNF665, HUS1B, UBE2T, CD320, PAK1IP1, LEMD3, EIF2S3, DLX3, MID1, IVD, PAICS, CYB5R2, MYORG, FITM2, CDCA3, IRF6, BTNL3, RRS1, PIK3C3, EXT2, TEAD4, CEP128, PTMS, CLRN3, PKDCC, BCL2L12, NDUFAF8, CARS2, SLC45A4, NR3C2, NADK2, SDC4, CDC42EP3, TAB3, ITFG1, B2M, FBL, ZNRF3, GTSE1, ZNF534, HMBS, PLK1, APRT, XCL2, SRSF7, NCBP2AS2, RGS12, SURF6, SUCLA2, POMGNT1, MPHOSPH10, PTRH2, IQGAP1, PRR11, FBP2, TTC7A, MARCHF3, PPRC1, LMBRD1, ARIH1, DPH7, MANBAL, SIAE, UAP1L1, UBE2C, CCL28, NAA38, PRR7, GAS6, ADAMTS5, MEF2D, SERTAD1, KIF2C, ETV6, XYLT1, ANP32B, BOD1, SOWAHC, TNFSF13, PTTG1, PPP3CA, GPIHBP1, SERINC1, RCC1, NELL1, GPR107, TNFSF15, NOP56, FAU, DR1, PKMYT1, B3GALT6, ATP6V1G1, PPIH, FNTB, FOSL2, CERS2, NFE2L1, ELP6, DHX30, ILF3, HNRNPA1, IL6ST, FAM110A, METTL8, SPG11, SNORC, ERAP1, FER1L6, LNPK, LTN1, ZNHIT2, MRPL4, SAPCD2, TMEM186, MPPE1, GTF2H2C, SCNN1A, CDC20, PTK7, NOL11, IL15, RECQL4, ZGRF1, HMGB2, HMGA2, ARL5B, CKAP2L, MAP2K6, ROPN1, ZNF296, CDYL, B4GALT7, NOTCH1, FIP1L1, TRIM10, TOP2A, USP25, YIPF6, PLEKHA4, CCNH, ATL2, ACER2, RTKN, SLC25A25, MTHFD2L, NOP16, SNRK, H2AX, PA2G4, TAX1BP1, HOXA2, CLUH, GDAP2, FAM114A1, NMRAL1, TMA16, GPRASP2, UBE2G2, FRMD3, TRAP1, DCLRE1A, COQ3, ASB7, ENTPD8, SIGLEC16, ACVRL1, ZC3HAV1, PYROXD1, ZNF48, MORC3, MACROH2A2, VANGL1, CCL4, MAL2, RHOV, UBE2B, TRAFD1, IGF2R, PHPT1, TNFSF10, THBS1, ZNF268, TK1, TADA2A, WDR43, MPV17L, TELO2, TIMM44, SPATS2L, MBD5, ZNF727, LHFPL2, RBP7, C1orf116, SIK2, SLC19A2, RNF152, LPIN2, CST7, LAYN, ABLIM1, NAAA, TBC1D30, GPR171, MRPS17, HDHD5, CCND2, UBR2, WEE2, SCMH1, CDT1, CTAGE15, FGD6, EID3, TCF3, B4GALT4, HIRA, PPP4R3B, TMEM87B, PLEKHF2, UBL3, METTL26, GCC1, POLR2L, MIGA1, ZSWIM6, JUN, ENPP1, MMACHC, PPP4R2, NRGN, KIAA1586, KCNK1, NUMBL, AREL1, TRABD2A, FRMD4B, MPZ, DLX6, FOSB, PTPRJ, SLC17A5, CFAP53, ERLN, SOX18, RAD50, FOS, LURAP1L, TIPE1, VNN1, NOB1, CTAGE4, ANLN, CTSO, RCCD1, COG5, MCM5, PDE4D, MTHFR, PPP1R14B, SLC49A4, ZNF775, ENKUR, TACC3, PPP2R3A, LIPH, NT5C3A, PGAP4, TOMM34, ACP6, EGFR, TIPIN, CDC50A, CREBRF, GYG2, CTBP1, PBK, POLR3K, IMP3, ADISSP, EGR1, WAC, ESS2, ASPSCR1, N4BP1, SSB, CDK18, KATNA1, EEF1D, ADGRG2, EREG, PIMREG, FHIP1A, LRRC39, EIF5B, SCARB2, PIK3CB, MFSD6L, PEMT, ZFAND3, DAZAP1, SPSB1, CXCL10, USP10, TMEM97, IYD, PTGDR2, CDK1, RHOB, MARCKSL1, SAC3D1, MXD1, HLA-B, CEPT1, PTPRN2, POP1, PUS1, NKG7, ASPNAT, WDR24, NMU, EIF3G, BBS5, BMP2, ARL4A, SOCS4, KLF4, NIFK, S100B, CENPO, HEY1, EHF, HMGN5, CLIC5, EIF2A, HSDL1, SLC2A13, ZBTB5, CDH17, RNF43, HOXB9, SUSD6, CRB2, MCM7
Column: mmc1.xlsx-Supplementary_table_5-Unnamed_19

Genes (978): SLC25A34, CPEB3, TRIM10, RNF183, BTBD7, KMT2C, PDCD4, SDF2L1, EIF3I, GTF2IRD1, MGAT4A, DNAI4, PLD1, NECTIN4, CCT3, PTPRT, ARFGAP3, ZFP3, PRR5L, PHETA2, CCL20, FRYL, TINCR, LYN, TNFSF9, CHKA, PRDM2, SLC27A3, ACADM, ASH1L, PDIA5, ATG101, NHSL1, TOGARAM1, ZPR1, OSBPL1A, MLKL, SMCHD1, NMNAT1, PDPK1, TREM1, MAML1, PTPRJ, FBXO6, HADHB, ITGA6, PDE8A, CD82, SDHD, NEURL1B, CXCL11, RIPK2, PLCL2, NOS2, LRFN4, ZKSCAN1, MKRN1, PJA2, ZSWIM3, SEC23A, ABHD3, ALCAM, ZNF493, USF3, RAB30, CLDN1, ADGRE5, GGNBP2, GRINA, SPIN1, MBNL3, SHISA5, PDIA4, IFRD2, FZD5, MSX2, SEMA5A, FAM120B, TET3, ZDHHC7, DYRK2, DNAJC13, SRPRB, CNTN4, DDOST, C2CD4A, HADH, RNF146, ZNF439, A1CF, PDP1, ZNF91, MTUS1, PPARA, ZNF471, CDC25B, SPRYD3, ITGA2, S100A9, CCNO, RRP12, RPL28, PIK3R3, EIF3G, TLCD1, MYDGF, AATF, TBC1D9, ALG3, TBXAS1, RPN1, LNX2, TMEM63A, NXT1, SLC36A1, PRKAR2A, NONO, LY6E, DNAH2, ANXA3, PCSK5, RTN4R, ALS2, SND1, LMTK2, NR5A2, C2CD5, GDF15, SSR1, ME2, SLC25A33, SLC39A13, SLC22A5, GRB10, ADA, MED14, FBXO48, MED29, SOS2, STT3A, SLC35G1, FBXL17, C1orf216, AARS1, TUG1, TPH1, CXCL1, ACSF2, ANKRD13A, AFF1, PSMC3, CXCR1, ATP6V1F, SLC6A14, RPL38, TMEM63C, TRIM47, TCP11L1, OSBPL11, OTX1, HYCC2, SULT1A2, CXCL16, ASB7, DDX23, GAB2, EN2, ZNF675, RANGAP1, PREB, MDK, APPL2, KTN1, HTR1D, LCN2, B4GALT5, NHERF2, APOL1, MAGI3, BCLAF3, DDHD2, CLCN2, YARS1, LRRC19, COPRS, BBLN, PITPNC1, LRRC8E, BDH1, RPL14, LRSAM1, CCDC167, SLC16A1, SLC4A4, SH2B1, DPM2, SCIN, MCIDAS, CASP8AP2, PLPBP, BACE2, SLC25A22, RAB3D, TMEM258, ZCCHC14, SYNC, TMED9, SMS, DNAJC10, GRAMD2B, AK3, IFITM2, TLCD4, GSTO1, RUNDC3B, VAV3, MIER3, PLEKHB2, ANG, PRR7, RRP7A, AQP8, RPS6KA4, ZNF844, PSMB5, NMI, SNX13, MET, RALGPS1, NOC2L, SYNGR2, MARCHF8, AGTRAP, TRIM7, NOB1, STXBP1, SEC14L2, GAB1, WDR46, COLEC12, SFXN3, BIK, CCNT2, ULBP3, NDRG1, SLC30A10, MXI1, ATP6V1A, RHOU, NSUN3, SPINK1, NR3C2, FAM174C, BKGD, KDM4A, CDKN2B, MMP1, HNF4A, COPZ1, HBA2, C14orf119, USP18, MYO1D, TGFA, FASTKD1, ADCY5, SMKR1, PKM, ETFDH, ASAP3, EPHB4, PXMP4, B4GALT3, CNST, SLC25A20, PNKP, SEZ6L2, FOXJ3, DGKD, SLC12A8, OXR1, CCNJL, CDC42BPA, NEUROD1, ENPP1, NBEAL1, DPAGT1, CCDC22, PRR15, FCN3, PI3, BTBD3, UNC5CL, ATP2B1, ZNF429, CTBP2, RAF1, MLF2, ABHD5, AJUBA, IMPDH1, MARCKSL1, EIF4EBP2, GHITM, ARF4, SATB2, TRIM29, TRAPPC10, CGREF1, TAB2, SCO1, CCNP, PSMB6, CNNM4, MMP10, CHFR, PRKG2, TMEM184B, AKR1A1, ATXN1L, CDC42SE2, DUOX2, PHLDA1, RPUSD4, GLRX3, SRM, VWA1, SECISBP2L, PDIA3, SUGCT, GUCA2B, ANXA5, FGFR2, LYSMD2, DMAC2L, PLEK2, TBL2, GALK1, DGKZ, IL1B, TFCP2L1, PDK3, ARF6, STRADB, TMEM132A, CDK13, FXYD5, FNIP2, BOK, TM2D2, LEMD1, EPC1, AGFG2, DUOXA2, CRYZ, ARHGAP35, UBFD1, STK32C, MORF4L2, NDUFS1, NMB, CA12, PDZK1IP1, TMEM92, PSMB9, OSTC, DPP7, SFXN5, TMT1A, XK, CKAP4, ETS2, PEA15, ARHGEF12, SPHK2, PBLD, DENND1B, PLEKHN1, PEAK1, RGS9, HAAO, HPGDS, TNFRSF12A, ZNF44, PES1, PIGP, TSHZ1, C6orf136, EPB41L3, PRR14L, ACAP2, PELI2, NTHL1, SLC25A5, LYRM7, PAG1, AP5M1, PLCD1, ALDH18A1, SSR3, PANK3, TMEM263, KLF9, CHPF, SOS1, PSMD4, AQP9, EIF2S2, CLMN, SNX30, BRWD1, KDELR3, SLC11A1, LMBRD2, AOAH, TGOLN2, FRMD1, NT5DC2, PDCD2L, PAPSS2, TEX11, FMN1, PPARGC1A, MIDEAS, KLF13, RPL29, ADCY9, PRDX4, SCAP, SOCS3, ATAD2B, PSMA5, PSMB4, BLVRA, STING1, SPAG9, PF4, TRAPPC11, IFI6, SSR2, SLC4A11, CCDC149, ALG1, AVEN, MSTO1, TAOK1, LIPG, PPA1, RPS6KA6, CD276, RPL22L1, DDX56, SOX9, HMGCS2, GDPD5, MAPK8IP1, SNX24, TMEM236, ATF5, LMF2, GNAI2, SMOX, TMEM131, CNNM2, STK3, PYCR3, SFXN1, NUBP2, SRD5A3, GCAT, HEATR5A, ZNF41, CLDN2, NOL3, CEMIP, IFITM3, PHYH, PSAT1, CADPS2, TBX3, SLC48A1, MYO9A, LPP, KIAA1671, PDIA6, MAVS, G0S2, MAOA, FPGS, FOXP2, B3GALT6, NPM1, ID1, EPHX4, HM13, PIM3, AP3S2, S100P, RPL27, WARS1, MAGED2, ALDH4A1, RAPGEFL1, ANK3, ACO2, GRIN2D, TESK2, KLHL27, PHLDA3, LETM1, BRPF3, SLC35A3, GRB2, NEBL, TMEM171, DDAH2, SERPINB5, ARHGAP44, AMPD2, TEAD4, FUCA1, TRIM16, TSLIG3A, MAGI1, ACVR1B, CA7, WDR25, MAST2, GMPR, ZNF75A, TMEM170A, YIPF2, PLOD1, RPS15, EPB41L4B, APOBEC3B, DCTD, NMT1, EMD, LZIC, FKBP11, RETSAT, SLC9A3, PWWP2A, SLC44A1, CREB3L1, ST7, BID, ERBIN, AZGP1, TBC1D30, CUL3, KDM4C, MPV17L2, C2CD4B, CIPC, ODC1, TLCD3A, GSTP1, BOP1, EEF2K, GFOD1, OTOP2, ABCC8, TMEM208, EGLN1, MBOAT1, MYG1, CLCA4, TMEM165, CXCL3, IREB2, TBL3, DDX6, PHLPP2, XBP1, SHF, PSMB1, PIH1D1, SLPI, RNF43, ST8SIA6, ARHGAP18, HSD3B7, MTM1, SOD3, DUS1L, CBFA2T2, SLC29A1, PCLO, SIL1, USP12, STEEP1, ACAD10, FSTL3, PDE5A, TSTD2, SLC26A3, VDR, AUH, DMKN, KIAA1549, R3HDM4, TRPM7, C1orf198, NCOA4, ZYG11B, PLOD3, USP30, PPP1CB, SMIM14, CERK, SGK2, TMEM231, SORD, PADI2, MRPL55, TRAPPC8, ZDHHC14, CENPB, SLC23A1, EIF3B, METTL9, TRIM36, PDE6A, UEVLD, VSIG10, ABCD3, ABCB1, ADPRS, GPX2, CDH3, IL6R, SLCO1B3, CYCS, ABL1, MAPKAPK2, PAFAH1B1, ATP11A, RPS21, PPM1H, VARS1, ANKRD22, ENTPD5, GJB3, FOSL1, SEMA6A, TXNL1, IL15RA, TNS3, TACSTD2, TPD52L1, PRMT1, EXOSC4, PPIL1, IRX5, CROT, MRPL17, DBN1, CALR, SH3BGRL2, ZNF575, NXPE2, METTL26, SLC22A23, HMGA1, GPX1, SPIB, UBE2A, CHP2, CPLX1, GDPD1, CD44, RBM47, S100A11, FRRS1, BEST4, SLC7A5, MPG, LPCAT1, TPRA1, THOC2, CDKL1, SLCO4A1, ADAMTSL1, GNG12, CWH43, MANF, GPD1L, TRAK2, PIKFYVE, SSBP4, SETD7, B4GALT2, PDE3A, USP8, GNA15, MOCS1, MAP3K2, VPS8, CPT1A, RSF1, ENC1, LSM7, ARHGAP42, WIPF2, ZNF217, MAP3K6, PACSIN2, MEF2C, KLK6, SEC61A1, DUSP4, PSMB8, FHIP1A, COL9A2, FUT8, MTHFD1L, ZNF793, PUM2, TMEM147, TAT, DOP1A, SACM1L, UGDH, KARS1, GMDS, FOXN3, RAN, CA2, KLF5, XYLT1, AKAP9, ACAT1, TRMT112, ANKRD12, ADAM15, EIF4G3, RIN1, MESD, MTHFD2, MIGA1, EIF5A, SERINC5, ACOT8, USP2, CLPTM1L, PUSL1, UGT2A3, SPPL2A, BAIAP2, PLCE1, AHCYL2, KIDINS220, SLC20A1, NBPF1, ADCY6, PLOD2, HSP90AB1, CALU, POP7, SAA1, SGMS1, C3orf85, WASHC2C, NCKAP5, TCN1, PPARG, ZHX3, CDK20, ASS1, UGP2, ZNF701, CXCL8, CCND1, C19orf53, MAD2L2, MDFI, HYAL2, PBX1, SEMA3F, MOGS, DENND4C, TNIP3, SLC17A4, KCTD9, CDC14A, PLPP1, ARPIN, PAQR5, SRP68, TLX1, TRHDE, HIPK2, SLC25A43, TPST2, PSMG3, IQGAP2, RPL18, PPTC7, SSH2, RPL19, LRP12, NCOA2, GRAMD4, ITCH, ISOC2, MANBA, SLC7A1, NFE2L3, PPP2R3A, B4GALNT2, KLK10, KRT80, ACACB, GNA13, EPB41, EIF3D, SLC26A2, CYP27B1, SEC13, RCN1, SLC25A29, GABRP, MIIP, KIAA0930, DTX4, BTF3, MOSPD3, TGFBI, SULT1B1, PYCR1, ACKR2, TRIB3, ETV4, KIF1B, GCNT2, TGIF1, DHRS11, DUOX1, INPP5J, CA9, ALG5, KLK7, ARHGEF37, SENP6, HID1, SRI, MRFAP1, DUOXA1, SLC38A4, SLC25A42, SLC5A1, EIF3M, NMD3, ACOX1, LRIG2, G6PD, GADD45A, ASPG, OPN3, DUSP14, NAP1L2, FOXQ1, ZDHHC9, XIAP, BLTP1, STK17B, BMAL2, UFC1, RMND5A, WFS1, FDXR, NXPE4, HIGD1A, CDR2L, SPTBN2, GFUS, NOC4L, UBE2L6, MPP7, TRIM27, SAA2, KLHL34, NMT2, NQO2, CDC42EP1, RMDN2, SPMIP4, ANKRD9, OAF, TYRO3, LPAR2, ENTREP3, REG4, CHD9, SLC9A2, FTSJ1, DMXL1, GALNT6, PHC2, PPM1A, TRAK1, PLLP, ZCCHC10, ANKRD40CL, STEAP2, KMT2E, C4BPB, AGRN, PRKG1, ZDHHC23, DRAP1, RARG, ZNF608, LMAN2, PERM1, ASPHD1, TMEM39A, MFSD6L, TIMP1, MEIS1, TMEM65, PWP1, CLEC4D, KLK11, RALGAPB, PTPN21, CPT2, APRT, CCDC85B, CHP1, DTD1, PHKA1, SLC75A1, GARS1, ZBTB7B, PPARGC1B, PTGS2, OSBPL3, CIMAP1B, PPIB, SSR4, B9D1, TESC, PALS1, ACAA1, FMO4, RTKN, ABCG2, YBX3, CXCL2, SHMT2, MIER1, TMED3, RPL18A, WASL, SLC30A4, ELF1, ABCB11, CAMK2G, TDP2, PAFAH1B3, LYPD5, ACY3, MATCAP2, RAVER2, CITED4, SIPA1L3, SEC24D, FAAP20, GPBP1L1, PTMS, LANCL3, ATP23, AKAP19, PEX19, ZNF441
Column: mmc1.xlsx-Supplementary_table_5-Unnamed_27

Genes (975): PBLD, CYP2B6, KLK6, ZKSCAN1, DPP7, NPM1, RAB3D, AKR1A1, ATAD2B, LEMD1, HEATR5A, UGP2, TGIF1, USF3, BTBD7, SLC44A1, DTD1, TEAD4, ACOT8, SEMA6A, CDC42SE2, KIAA1549, VSIG10, RARG, TDP2, KLK11, KLK7, SLPI, CDC42BPA, FOXJ3, PDIA4, ZNF41, CERK, EPC1, ENTREP3, PLCD1, C6orf136, AJUBA, CD82, MARCHF8, SLC39A13, BID, XYLT1, RTKN, NMNAT1, COLEC12, TRIM27, FAM174C, TET3, TMEM92, PHC2, MAD2L2, OAF, NXT1, EIF4G3, SND1, CCDC167, TRAPPC11, FOXP2, ACO2, MMP1, EXOSC4, NAP1L2, DPM2, APOBEC3B, PSMC3, PLPBP, PDP1, DENND1B, ADAMTSL1, MANF, SHISA5, CDR2L, TUG1, CENPB, COL9A2, MSTO1, SERINC5, TNFSF9, PIM3, RRP12, BRPF3, SNX13, UNC5CL, PREB, FBXO6, SFXN1, PTPRT, ATF5, SLC25A43, AKAP19, NT5DC2, ATP2B1, ETS2, ZNF439, MIGA1, RUNDC3B, DMKN, TMEM63A, AP5M1, ALDH18A1, CHFR, PIH1D1, MRPL17, NDUFS1, C2CD4A, ZDHHC23, DUSP14, RPL28, PAFAH1B1, ABCD3, PUM2, NHSL1, SH2B1, GCAT, PHLDA3, FOXQ1, AFF1, ZBTB7B, BEST4, PSMB6, SUGCT, FAM120B, CWH43, PPTC7, MLKL, C2CD5, COPZ1, GNAI2, TRIB3, LRIG2, TINCR, DDOST, TMEM165, CCND1, MIER1, WARS1, TCP11L1, FRRS1, ULBP3, TRIM47, CXCL11, PRR7, CXCL16, TEX11, TMEM131, CDH3, FZD5, SEC13, RAPGEFL1, RIN1, CA2, ASPG, CNST, C1orf216, LIPG, EIF3M, GRAMD4, C2CD4B, EIF3D, CADPS2, GUCA2B, SMOX, ANG, SSR2, FUCA1, OTOP2, IMPDH1, BTBD3, AQP9, SENP6, LSM7, MPG, KIDINS220, ENPP1, SCIN, PRKG1, MAP3K2, FKBP11, RPL14, DNAH2, MAPK8IP1, BAIAP2, RAB30, WASHC2C, BOP1, HPGDS, DTX4, NXPE2, LANCL3, MXI1, KLF5, SORD, TMEM39A, ZNF675, STXBP1, GPX1, EPHB4, ATXN1L, SLC26A2, CCNJL, KMT2E, GLRX3, DDHD2, DDX56, PWP1, SCAP, SMKR1, EPHX4, ANKRD9, IFITM3, PRDM2, EGLN1, SPINK1, ZSWIM3, TMEM184B, SDF2L1, TMEM63C, IFRD2, CCT3, TAOK1, FSTL3, DDX6, EIF4EBP2, MLF2, EIF3G, TMEM263, EMD, SLC7A5, ABL1, SLC25A5, SMS, PITPNC1, USP12, PELI2, SULT1A2, MATCAP2, NMI, PPM1A, FOXN3, ARHGEF37, RMDN2, PLPP1, FPGS, ACAP2, STRADB, ZNF471, UBE2A, RBM47, RPL18A, ACADM, PRDX4, OSBPL1A, AVEN, TMEM208, HIPK2, MRPL55, ASB7, TM2D2, STT3A, ODC1, GJB3, POP7, TGFBI, UEVLD, MBNL3, PLLP, RAF1, PDZK1IP1, DYRK2, ASPHD1, USP2, BRWD1, CDC42EP1, G6PD, BBLN, KRT80, LRRC8E, CEMIP, HMGA1, CLCA4, KDM4A, PLD1, PCSK5, NUBP2, CKAP4, HADH, TMEM171, GSTO1, PEA15, AGRN, RHOU, CGREF1, B4GALT5, GDPD5, ALG5, FAAP20, NMT1, FHIP1A, KLHL27, SLC7A1, KLK10, MTM1, SHMT2, USP30, RCN1, SEMA5A, BOK, PUSL1, CXCL2, RPL29, ZNF701, RPL22L1, NCOA4, PLOD1, SNX30, PJA2, KLF13, NCKAP5, MDK, EPB41L4B, LPAR2, DOP1A, ZNF441, SLC25A22, PHYH, ASS1, CXCL8, SSH2, GRAMD2B, MGAT4A, RMND5A, SNX24, SLC20A1, KCTD9, DNAJC10, CCNT2, DGKD, C19orf53, CTBP2, DDX23, SLC30A10, SLC12A8, PLOD2, ENTPD5, SLC25A29, PXMP4, PHETA2, TESK2, SLC48A1, SHF, MAPKAPK2, TAB2, SLC16A1, CLDN2, TNIP3, CLDN1, MYG1, LRFN4, CNNM2, PLCL2, DNAJC13, VAV3, TRIM16, UBFD1, GPX2, ZPR1, ABCC8, SLC75A1, OXR1, KDM4C, AHCYL2, SFXN5, TFCP2L1, NOL3, SEC23A, TOGARAM1, GGNBP2, LRRC19, TAT, SLC4A11, CIMAP1B, DUOX2, CPEB3, TREM1, SEC14L2, DPAGT1, LPP, TNFRSF12A, ALCAM, ATG101, SYNC, LMBRD2, RPS21, KDELR3, YIPF2, GTF2IRD1, ARHGAP42, LPCAT1, MPP7, PDE6A, IL1B, PLEK2, KIF1B, PPM1H, RALGPS1, UFC1, SLC26A3, ITGA6, PACSIN2, MED29, TMEM65, HSP90AB1, ATP23, PSMB9, PPARGC1B, RANGAP1, TBC1D9, TXNL1, LY6E, CHD9, SPMIP4, NEUROD1, TRIM10, SLCO4A1, SETD7, CDK20, SEZ6L2, C14orf119, OSBPL11, SEMA3F, HTR1D, MAGI3, APRT, SPRYD3, TGFA, ADAM15, ZNF608, TLX1, ALDH4A1, KIAA1671, DUOX1, CCDC149, MOGS, EIF3B, RTN4R, ELF1, CXCR1, ADPRS, CDC14A, IQGAP2, MOCS1, CDKN2B, TBC1D30, CPLX1, LMTK2, RGS9, TSHZ1, PDIA5, ATP6V1A, ZDHHC7, KIAA0930, SH3BGRL2, PSAT1, FGFR2, CA9, CXCL3, LYN, TBL3, CD44, PSMD4, FDXR, UBE2L6, NCOA2, LRP12, MAP3K6, ANXA5, PDE5A, DUOXA1, ANKRD12, ACOX1, TMEM236, SFXN3, FRMD1, PPIB, ZNF493, PLCE1, ARF6, ACY3, PAG1, FTSJ1, GCNT2, LRSAM1, RAN, CXCL1, MAST2, ACKR2, VARS1, KLHL34, ATP11A, TACSTD2, CCNP, BCLAF3, ARHGAP18, CD276, METTL9, RPN1, TBX3, AUH, RSF1, FBXO48, MMP10, MYDGF, SLC38A4, MARCKSL1, TMEM231, SLC30A4, NECTIN4, ACAT1, BMAL2, OSBPL3, EN2, ARPIN, CYCS, PERM1, ACAA1, MPV17L2, NR3C2, PADI2, GMPR, PES1, MBOAT1, GALK1, ADA, ATP6V1F, MAVS, USP18, MET, LYRM7, ST7, LNX2, EIF3I, ABHD3, GADD45A, RPL38, CA12, ADCY5, MANBA, MDFI, GHITM, FNIP2, OPN3, CYP27B1, TBXAS1, AGTRAP, HID1, ARHGAP35, MAML1, PDE8A, DUOXA2, IFI6, SULT1B1, SSR4, ACVR1B, GFOD1, SLC11A1, PDCD2L, DDAH2, MSX2, TRMT112, CLPTM1L, MIIP, PTPRJ, TSLIG3A, PSMB4, ALG1, PPARA, IL6R, MRFAP1, PIGP, PDIA6, ZHX3, NOB1, TLCD1, TMT1A, ZNF793, NMD3, APPL2, RIPK2, KMT2C, LMAN2, ZNF75A, PKM, BLTP1, SLC35A3, RNF183, RNF146, PRR15, SLC25A42, RPS6KA4, AQP8, NQO2, PNKP, ZNF217, SAA1, PEAK1, PWWP2A, TRPM7, NMT2, GSTP1, TRAPPC8, SRM, DENND4C, SLC22A23, TSTD2, FBXL17, ZNF91, SCO1, GPBP1L1, CLEC4D, PCLO, BACE2, PDIA3, EIF5A, PSMG3, OSTC, HYCC2, GRB2, DMAC2L, ST8SIA6, SLC36A1, B4GALT3, BTF3, ZYG11B, DMXL1, BDH1, SYNGR2, MTUS1, PDPK1, MED14, RAVER2, NXPE4, TPST2, SLC25A20, SERPINB5, RPL19, ANK3, VWA1, TYRO3, WIPF2, CIPC, ASH1L, SLC17A4, WDR46, R3HDM4, SRI, ZCCHC10, HBA2, RPL18, PSMB5, RNF43, CDC25B, BKGD, SDHD, ANKRD22, FCN3, NFE2L3, SOX9, ACAD10, UGT2A3, MTHFD1L, ERBIN, LYPD5, SMIM14, AP3S2, PPARGC1A, TPRA1, SGK2, B4GALNT2, ENC1, ISOC2, NOC2L, COPRS, STING1, APOL1, SLC5A1, MESD, ZFP3, PSMB1, CITED4, DRAP1, SRD5A3, CAMK2G, CDKL1, SOD3, ALG3, EEF2K, PRKAR2A, KARS1, A1CF, ZCCHC14, PHKA1, TGOLN2, DGKZ, B4GALT2, ABCG2, SGMS1, GNA15, MAGED2, STEAP2, SPHK2, B9D1, SOCS3, TMEM132A, PPARG, DHRS11, HM13, LYSMD2, CHPF, MORF4L2, PRR14L, SPTBN2, SLC25A33, YARS1, SRP68, ZDHHC14, ADCY9, ITCH, CASP8AP2, FRYL, ACSF2, HAAO, SPPL2A, IREB2, PI3, ADCY6, IRX5, CCL20, CALU, CHP2, CPT1A, PPP2R3A, ARHGAP44, PPIL1, ABCB11, ZDHHC9, TMEM258, ACACB, LCN2, ANKRD13A, CDK13, CCDC22, SLC9A2, NHERF2, EIF2S2, NSUN3, LETM1, MKRN1, WFS1, SATB2, FASTKD1, PRMT1, SSBP4, AZGP1, IFITM2, FOSL1, SEC24D, SSR3, TCN1, B3GALT6, GPD1L, PLOD3, TLCD3A, GRIN2D, CCNO, S100A11, CHKA, ARF4, KLF9, TRHDE, CREB3L1, GFUS, CBFA2T2, CCDC85B, METTL26, ZNF429, ITGA2, NEURL1B, NBPF1, MTHFD2, LZIC, SLC29A1, NMB, DNAI4, HYAL2, GNA13, ETFDH, WASL, TMEM147, TLCD4, PAFAH1B3, SMCHD1, XBP1, SLCO1B3, YBX3, SAA2, ZNF575, PIKFYVE, DUSP4, RALGAPB, NONO, SLC35G1, SSR1, IL15RA, EPB41, MOSPD3, NTHL1, AARS1, PTGS2, PRR5L, MEF2C, CPT2, PHLPP2, CA7, TRIM7, SPIN1, KTN1, SIPA1L3, OTX1, MIDEAS, AATF, PPA1, DUS1L, ANXA3, XIAP, FUT8, VDR, PAQR5, PSMA5, ME2, SLC25A34, CLCN2, SLC9A3, AGFG2, TBL2, RPS15, STK3, TPD52L1, ABCB1, S100P, PLEKHN1, CLMN, PDCD4, SLC27A3, HMGCS2, NOS2, CHP1, PRKG2, RPUSD4, ANKRD40CL, SRPRB, TMEM170A, HNF4A, GDF15, PDE3A, THOC2, HIGD1A, SPAG9, PTMS, TNS3, AK3, STK32C, SIL1, PLEKHB2, PYCR3, PIK3R3, EPB41L3, MEIS1, C1orf198, MIER3, GDPD1, CALR, TRIM29, PTPN21, GABRP, HSD3B7, PALS1, PEX19, NEBL, NBEAL1, CNTN4, USP8, STEEP1, ARFGAP3, BLVRA, TIMP1, ETV4, TRAK1, SLC6A14, TPH1, TMED3, RPS6KA6, GRINA, PPP1CB, GAB1, C4BPB, TMED9, RETSAT, GNG12, GMDS, PAPSS2, CRYZ, PF4, TRAPPC10, PYCR1, SLC22A5, UGDH, FMO4, AMPD2, PHLDA1, HADHB, SLC23A1, MCIDAS, ABHD5, TRIM36, SOS2, VPS8, INPP5J, ZNF44, SEC61A1, NR5A2, ZNF844, G0S2, NOC4L, SLC4A4, FXYD5, SPIB, ARHGEF12, GRB10, WDR25, MAOA, MFSD6L, FMN1, MYO1D, REG4, MAGI1, DBN1, SACM1L, STK17B, GAB2, LMF2, PSMB8, PDK3, CNNM4, NDRG1, GALNT6, CUL3, PBX1, ALS2, BIK, AOAH, SECISBP2L, TESC, XK, S100A9, DCTD, AKAP9, MYO9A, CROT, PANK3, ASAP3, TRAK2, RPL27, RRP7A, SOS1
Column: mmc1.xlsx-Supplementary_table_5-Unnamed_28

Paper: PMC11002576 (part 2 of 3)
